Gene lists read by software from the paper's tables and supplementary files (Rummagene). Names were converted to human gene symbols, whatever the organism studied; row order is not kept.

Genes (21): CCL11 CCL2 CCL3 CCL4 CCL7 CCL8 CCR1 CCR5 CD14 CD80 CXCL1 CXCL13 CXCL16 CXCL2 CXCL3 CXCL9 GAPDH IL6 TLR4 TLR7 TLR8
Column: v1.xml-TABLE_1-Gene

Paper: PMC13668814
